Source: Rummagene, which extracts columns of genes from supplementary tables. Genes are given as human symbols even where the study used another organism, and not in the table's order.

Genes (1240): PLEKHG4B RDH8 ITGA3 CITED2 FHDC1 CYP26B1 SORCS1 TMEM176A SHC3 PTPRU RYR1 MCHR1 NFATC2 MYO6 PPARD EPS8 ZNF618 F13A1 SYT13 TFPI2 MEX3B GNG11 ELOVL2 EPHA7 DNAJC12 CLIC6 SLC22A3 ATP8B1 JAKMIP2 PDLIM1 GAP43 NETO2 HNMT NTRK3 KCNK2 NTNG1 AFF3 HAND2 DLGAP1 BCL11A SNAI2 NPTX1 RORA PSD4 KREMEN1 SMAD1 PPL CXCL14 PKDCC CD9 CPXM1 MCOLN2 FZD5 GADL1 S1PR3 MATK ADAMTS4 PEX5L TLR2 NHSL2 FRRS1 LYNX1 IL1B MEX3A CBX2 POU2F3 ABCA1 KLHL34 SLC38A3 TSPAN15 MYO3B RBP1 LCP1 IL17RD CDH1 ENPP5 FRMD4B SLC6A16 SATB2 CHI3L2 FMN2 SLC48A1 POU3F1 GCG GPR155 B4GALNT1 SYT1 NAV2 NECTIN1 HAS1 SSTR2 SERPINE1 CLDN10 PCDH19 COL6A3 NPR3 LRRTM2 PDE7B CNTNAP4 CNTNAP3B ADAMDEC1 EPYC THBS1 LAMA5 FAM167A EDNRA KLHL6 PPP1R3C CADM4 PRSS23 EXPH5 PLEK IBSP DNAAF11 NAP1L3 CYTH3 ENPP1 EGR3 POPDC3 DPYSL3 SLC1A3 TFAP2C RAP2A RAPH1 SVEP1 MACROH2A2 SLC38A4 TMTC2 ADGRL2 MGAT3 GGT1 GK CA10 SLC7A2 GCH1 KRT18 KYNU AZGP1 CDON ANKRD1 ENPP4 NRP1 ABLIM3 BMP3 EFR3B PDP1 RCSD1 ASPNAT SGCG STC2 FXYD5 HSPB7 SAMD12 TBX15 ARHGEF25 SMAD3 PHACTR1 CDYL2 HHIP CAPN5 HES7 SULT1A1 ADCY1 MATN1 ALDH3B1 FBLIM1 ROR2 SLC2A5 SH3TC2 DPYS MMRN2 CUBN STX11 P2RY1 DOK1 MSMP HTR2B PALMD B3GALT5 P3H2 NR4A2 BHLHE22 GJB2 RERG RARB INSYN2B WNT5A PLA2G4C DCLK1 CDK18 FGL2 HAS3 CCDC88C CCDC3 ADIRF ALPK3 CPAMD8 GALNT3 DKK2 ENTREP1 IL6R RIMS2 NIBAN1 SORT1 SPRY2 SLC1A1 PLEKHO1 KHDRBS3 FAM124A TMEM74 NKX3-2 GPR12 TSPAN11 GAS6 RASSF5 TMEM100 CACNB2 TLR4 ADCY7 PRF1 EOGT KCTD4 LOXL2 PYGB ADA SLC22A23 EBF1 HTRA1 NECTIN3 SLC10A4 AXL FEZ1 JAM3 PLPPR4 CCDC102B GUCY1A2 GRIA2 EEPD1 ATP2B2 JPH4 PTGES CNTNAP3 CCL2 GPR176 MARCKSL1 NTN1 NCALD IPMK ADAM19 NRXN2 ALPK2 MALL PDE1C A2M TMC8 CITED4 PCDH18 ROBO1 CRISPLD1 LSR PHLDB2 SEMA6D MTSS1 RGS10 CBX7 MEX3D TFAP2B STON2 CAPS ASTN2 FAM78A MYBL1 CD34 PLPP4 KRT8 PTGER3 FABP3 CD52 RASAL3 DUSP2 GRAMD1B TERT INPP4B HOMER1 KIF9 KRT16 AFF2 CHST2 MAP1LC3C BDKRB1 TMEM169 GRP NYAP2 MT1E ENC1 ASXL3 FLNC OSMR KCTD15 SLC16A6 LIX1 VANGL2 NAALADL2 AKR1C3 LGR5 SOX11 CLEC14A LDOC1 GABRA2 TRPM6 ADM BCL11B SLAMF8 NOX4 NEFL FOLH1 NRG1 ZBTB32 NPM2 PRSS12 COL21A1 MMP13 OSBPL5 MCOLN3 UTP15 MEIS3 CACNB4 NKAIN2 MAGEA11 NKG7 TRIM54 TLL1 CPB1 CNTN2 COL5A3 RIMS1 TIMP3 FAM227A SLC2A1 GPR84 PENK SIM1 TENM3 SHOX2 PRUNE2 SNAP25 ADAM23 IGSF11 TAMALIN BMP8B FMOD DENND3 MECOM ANGPTL1 ARHGEF28 SULF2 AMTN RGS17 DES ANK3 DOCK5 EML1 CUEDC1 GLRB ITGB3 SLC9A7 SPOCK1 DOCK8 CYTH4 DYNC1I1 STYXL2 EPS8L2 NHS LARGE1 RIPOR3 SPAG17 TLR1 TMEM255B APLP1 NALF1 NELL1 XIRP2 AQP1 TSHZ2 ECRG4 PRR16 TGFB2 POU3F2 IRX5 COL4A2 PFKFB3 MET SPHK1 C2orf80 CSPG4 NUDT11 TIAM2 COL9A2 SALL1 DENND2B ADAMTSL3 MYB PODXL2 TIPARP STAC2 PMEPA1 CPT1C B4GALT5 KCNJ15 RASL10B C1S KIF5A CPED1 PERP GLI3 OGDHL ADRA2A RAB11FIP1 WNT7A SMO GPNMB PIK3C2B FLT1 LRRC15 FHL2 SIRPA LDB2 WIF1 EGFR COL14A1 ANXA3 PDGFRB CD180 L1TD1 TNFSF12 KCNH8 TRAF1 NCAM2 PTPRN2 GPAT3 IGSF3 GALNT10 B4GALNT4 LZTS1 NOG NDRG1 CALN1 A4GALT KLHL29 RAPGEF3 MYEF2 MYO5C BDKRB2 LTBP1 HUNK MYH14 PROSER2 TUSC3 TWIST2 SULF1 GALNT5 APBB1IP RAB36 PLSCR4 NNMT DMRT2 NLGN4Y CRADD CRMP1 PIK3AP1 PRRX2 DDAH1 DIRAS3 IL2RB NGFR CXCL13 SYT2 CDH11 GAD1 TRIM67 MSX2 FOXP1 C5AR1 ROBO2 GAREM1 SLC12A8 RGS9 KCNB1 IGFBP2 ZDHHC23 TRIM17 PAQR9 DENND2D PEG10 FGD4 SRPX DISP2 ADARB1 PDZD2 MPP7 CLGN WNT7B AXIN2 NOTCH3 ADGRL3 PCYT1B SULT1E1 C11orf96 TLCD4 SDR42E1 LMO2 OXTR CEMIP2 LRRN3 TSHZ3 MAOA CRIM1 ITGA8 PPM1H HAO2 OMG BOC RAB3B HGF PRKCH SLC26A7 EPM2A THSD4 NEO1 TNFRSF11A SEMA3B DLX5 LUM SYNGR2 TNFSF18 TBX18 HMOX1 TYRP1 SOCS2 PLEKHG4 CCDC9B PGBD5 SV2B NLGN4X RHBDL3 TSKU RCN3 CDKN2B COL25A1 DUSP4 TRPC4 KATNAL1 TMEM47 SGCE SOWAHC SRGAP3 ATOH8 NPPC ACSL5 ANK2 TMEM178A F2RL1 BMPER CAMK2N1 TSPAN18 GLDC SLIT2 SELENOP PCSK9 NR3C2 FGF2 HSPG2 MCTP1 GLIS1 ZMAT4 PEAR1 GPR50 MTUS2 SALL4 PRKCZ CYRIA SPATA6 NR2F1 KCND3 AKAP7 BMP5 PPP1R9A TRPV4 ITGA6 TUNAR KIAA1958 TMEM132A CELSR1 ITGB4 PI15 CHST9 HEPH MIXL1 CREG2 ALS2CL DOK6 TOX2 NMU QPRT F11R TBC1D2 CYP27C1 COL5A1 BCL2A1 DTX1 GPRC5B HCK GRIA1 GPM6A IGFBP3 NEXN FAM20A TNFRSF21 SNTA1 PCSK5 MYEOV DMKN ICAM5 PPM1L CLEC2B CCDC110 VGLL3 LRRN4CL DYNLT3 PATJ SEMA3D LRATD1 SEMA3F ADRB2 PDCD1LG2 DCBLD2 HTRA3 RRAS2 ARHGDIB NPTX2 PLCL1 SDK1 PAEP SFRP4 COL12A1 PTPRZ1 ANXA2 COL24A1 MGLL ACKR3 PCGF5 GPAM KIAA0408 EPAS1 COMP HOPX CDH2 GABRA5 SYNPO EFNB1 CACNA2D1 PTN PCSK1 OLFM2 FNDC1 ADAMTS12 TNFRSF11B DISC1 RIPK4 MAOB LHX9 FNDC4 TENT5B EGLN3 SYT14 POSTN CLEC3B AFAP1L1 DTNA AQP7 CCN1 MAFB ITGB2 PLXNA2 FILIP1L GPR153 PLAC8 GDAP1 MMP9 PLPP7 HIC1 MSC SLC2A3 GFPT2 RGMB DRD1 PDK4 MAML3 SNTB1 FAT1 MCAM BEND7 APOL3 HRK SYNPO2 ARHGAP45 PCDH1 RNF180 TNFAIP2 NTRK2 RASSF9 WNT2B IRF6 TSTD1 L3MBTL3 TMEM71 COLEC12 IRX6 PLCB2 BMP6 POPDC1 SIPA1L3 ACSS3 TNFRSF9 SOX6 DIXDC1 MAP3K7CL CORO2B C1R PDE3A C3orf80 PVR TMEM26 RAB27B RPRM NLGN1 DNAJC6 IGFBP7 CCDC69 CD248 OLFML3 VCAM1 COL4A1 CREBRF AREG BRSK1 LPAR1 OTOGL KCNE4 TGFA NCAN THY1 LRRC4C ALCAM DPPA4 SPOCD1 MFSD6 TCF7L1 PSD HDAC11 PTGDR CDH6 C12orf60 ARHGAP30 TSC22D2 ZNF704 NES NT5DC2 USP53 PDGFB INF2 UGCG GPSM2 NUPR1 SLC46A2 IL27RA PRB2 NCAM1 CHST8 GABRB2 COL10A1 INHBA IDH2 STRA6 PTGFRN KRT79 VWA5A HBEGF ADAMTS6 CRYAB BAALC DLK1 IDH1 PHACTR2 CRABP1 CST2 GAB3 FOXS1 LAMA2 HS3ST3B1 MXRA5 WNT2 ACSS1 TUFT1 SLC9A2 LOXL3 LDLRAD2 ART3 DSG2 IL1A FGF1 RAB7B FMNL1 INAVA ARID3B ITGB8 CD74 IL33 ADRB1 PDLIM3 DMRTA1 RORB GALNT14 LRRTM3 CLCN4 IL18 NRGN RAPGEF4 AMPH CD82 ADAMTS9 SPINT2 PIK3IP1 B3GNT7 HSPA12A MEOX2 FUCA1 TRIM46 SH3BP4 ADAP1 EFNA5 SLC35F1 TMEM176B ID1 BNC2 RGS21 CHAD ZCCHC2 LIMCH1 RRAD SULT1B1 GIMAP6 LXN KCNMB4 PKNOX2 SPATA31E1 ASPN WFDC1 KCNA2 PCBP3 PLCB4 IL2RG TRPC7 CHI3L1 PRELP CALCRL ADGRV1 SNX25 HIVEP3 NELL2 NRCAM GALNTL6 DNAH1 LAYN KBTBD8 ATP1B1 PODN SNX20 SPECC1 PPM1E NFATC1 RNF150 PSTPIP1 RASSF10 RAMP1 MYRIP REM1 HAPLN3 ATL1 ADM2 ARHGEF3 IL6 EVI2A TEAD2 NPAS3 SUSD5 PPFIBP2 SEL1L3 TDRKH P2RX4 SLIT1 ADAMTS3 BIRC3 SH3RF2 BATF3 TMTC1 MTARC1 NKX2-2 S1PR1 LIFR EMP1 VASH2 LIMS2 SLC38A5 HPDL FAM174B FAM180A TFEB PTGS1 LAMB4 DENND2A PARVG ADGRB2 CLDN4 DAAM2 PODNL1 CGNL1 SEMA5A CEBPB CPE PALLD LCP2 CPA4 ALDH1A3 CSMD1 TWIST1 TCERG1L PLPPR5 AKAP6 PLAAT4 ASPHD2 EDNRB HCLS1 WSCD2 VSIR GMFG SORCS2 FBLN5 MARCHF2 HAS2 PLCG2 DYSF DOK5 CHST15 ADORA2B MLLT11 DAG1 ADCYAP1R1 SPX GPR85 F3 DACH1 TEK C14orf132 FLVCR2 MGP TANC2 RNASE2 HPGD PIRT GLUD2 NEFM COL3A1 FBXL7 NTN4 FADS3 TSPAN9 ADAMTS5 STAT5A DAB1 CCN2 SPN ANOS1 GEM EMID1 PXYLP1 FAM110B KIAA1549 CSRNP3 BTC SOCS3 ITIH5 CCN4 ERMN PPFIA3 KRT17 CD101 SUSD4 MAP2K6 ELMOD1 S100B PORCN DNAH7 SLC9A4 ADAMTS16 MTARC2 RYR2 FANCE GSN ECM2 CACNA2D3 RBP7 PLD5 CISH CHSY3 GALNT15 FRMD6 SMIM43 SPINK2 CHMP4C PTK7 MDK WWP2 CTHRC1 ABTB3 IGFBP1 SH3BP5 IRS2 EML6 PRDM16 CATSPER1 GREM2 HTR1B CD28 VWC2 NSG1 MYOZ2 ZFPM2 FGF5 PDPN MAMDC2 HOXB3 EPHA4 ADAMTS14 BIN2 ATP1B2 CRIP2 NANOS1 BMAL1 KCNJ2 PPFIA2 EVI2B SYDE2 PLBD1 STAB1 AP1S3 SKAP1 LGI2 RPS6KA2 KCNC2 CDC42EP3 PLEK2 FSIP1 TMEM178B CRISPLD2 P2RX7 COL22A1 RPS6KA6 CTXN1 OSR2 RASGRF2 SOX2 RASSF2 TAGLN RGS4 B3GALT2 CXCL10 TOX CALHM5 IL10 SHROOM3 SERTAD2 SYK IL1RAP PKIB CCDC171 SGCD SH3PXD2B FSD1 PREX2 ANKRD37 RAB11FIP4 OSTF1 GUCY1A1 EGLN1 CTSV PPP2R2B DAB2 EFNB2 AGTR1 SCN1B PCED1B CYYR1 L1CAM DNAH11 GRK3 SLC6A15 ATRNL1 EVL CFP ITM2A CHN1 GPR65 PYGO1 RUNX1T1 INSYN2A MKX TNFRSF10C ZNF423 EPHA3 TMEFF2 CDH4 FGF12 DUSP10 C11orf87 MYBPH SLC8A2 GAL3ST4 VCAN RAB31 GPX3 BCR SYTL2 PITX2 CYP24A1 STAT4 LURAP1L TMTC4 CST6 AMIGO2 EPHX2 FOXD1 CERS4 FAM184A PPP1R13B TM4SF1 LDLRAD4 APOL4 LRP3 SLC5A7 EYA1 SOD3 PODXL RBMS2 PPP1R13L C1QTNF6 PTPRO ERBB4 ETV4 MR1 FAM163A MARCHF4 IKZF2 CH25H ADAMTS2 RALGPS2 SYBU ANKH FAM169A BST1 ST8SIA2 ACAN PPARGC1A RNF144B MID2 NINJ1 FGD6 IRX3 NEFH GRIK2 BCHE GPR88 APCDD1L DENND1C KITLG FPR1 DRAXIN SUCNR1 EPCAM LRP2 FAM171B SPTB CSRP2 SYNDIG1 CEACAM19 TENM2 WIPF1 BAIAP2L1 SQOR LAMC2 GPRC5A PDGFD PDE5A CLTCL1 OLFML2A SGK3 RELN BDNF MEIS2 PPP1R14C DTX4 APOE MCC OLFML2B BRINP3 VLDLR ADAMTSL4 TTYH2 COL6A2 DCSTAMP KRT80 C2CD4A GPRIN3 GNGT1 ACTG2 STC1 ARHGAP20 FAM149A PCDH7 FAM178B KCNQ3 NDRG4 TMEM65 OSBPL6 THBD KANK1 ENOX1 ZFHX4 ITIH6 SAMD11
Column: 42003_2023_4737_MOESM10_ESM.xlsx-Supplementary_Data_7-Supplementary_Data_7_DEGs_when_comparing_4FnoO_iMSCs_with_5F_iMSCs
Caption: this time point, and the nonintegrating episomal viral vectors were cleared from the reprogrammed cells**7**  Supplementary Data 7

Genes (1238): FUCA1 DNAH1 NKAIN3 NGFR RYR2 SULT1B1 INAVA SYDE2 PDCD1LG2 RELN FOXS1 PTPRZ1 ADCY1 CXCL10 CD52 ALDH3B1 ADAMTS5 ALPK3 SGCG DAG1 WNT7B MEOX2 RBMS2 ITIH6 ADGRB2 FBXL7 OSR2 ROR2 MYBL1 AXL SLC1A3 HDAC11 P2RX7 DENND2B HTRA1 DAB2 DOCK8 INHBA TWIST1 FGD6 OSBPL5 CDON FRMD4B SLC7A2 LRP3 PSD SPX ASPN CA10 TFPI2 SRGAP3 SOWAHC PALMD BTC NHSL2 PPM1L FAM169A TNFRSF21 PDGFD KATNAL1 PLCB4 ZNF704 POU3F1 ADAMTS4 PYGO1 SYT1 CERS4 TEK PLBD1 TIPARP TMEM47 PHACTR1 TNFSF12 PCGF5 ABTB3 GCH1 EDNRB RRAS2 KCNH8 NOTCH3 PRF1 FMOD RUNX1T1 JPH4 SLC46A2 ART3 CRMP1 LAMA5 AREG PODNL1 TUSC3 RNF180 SPINK2 TUNAR MACROH2A2 DCSTAMP CUEDC1 ITGA6 IL1RAP LIFR SPATA6 SYNDIG1 BCHE CPAMD8 LIMCH1 CCL2 DYSF FAM180A KCNQ3 PTPRO HOXB3 TNFRSF11A MIXL1 TM4SF1 SOX2 GMFG PDK4 MFSD6 WIF1 IL2RB MAP2K6 LRRC4C CRADD TCF7L1 MAFB ZMAT4 S100B ALDH1A3 AMTN RGS10 SEMA3B ADCYAP1R1 KCNJ15 LURAP1L EGFR SLC12A8 KIF5A PCSK5 STAB1 LZTS1 IGSF11 MGP RAB36 DAAM2 KRT80 GFPT2 NELL1 FILIP1L INSYN2A ADCY7 AFF3 EGLN3 PKDCC MID2 ATRNL1 GCG DMKN DIRAS3 C11orf87 THBD IL27RA RASSF5 CYTH4 RDH8 DISC1 NKX3-2 CD28 LRRTM3 MAML3 GNG11 RNF144B LYNX1 WNT5A RORB SGCE TGFA ELOVL2 MCAM C12orf60 GPNMB MARCHF2 TLR1 ERBB4 EVL GPRC5A SYTL2 ITIH5 STC1 CPB1 B3GNT7 NINJ1 KCNJ2 RAP2A CDK18 CLCN4 FGF2 CD180 DPYSL3 GJB2 IL1B CHSY3 NLGN4Y CPE BAIAP2L1 TSKU EFNB2 NT5DC2 CHST2 ANK3 PPP1R9A CLGN NTN4 NKG7 MYH14 AFF2 SGCD MECOM RIMS1 USP53 HPGD PPARGC1A PKNOX2 CACNB2 SLC38A5 GLDC SYT2 SNTB1 CLEC14A SVEP1 DUSP4 NOG MXRA5 ZDHHC23 MYBPH KCTD15 SH3BP4 GABRA5 KCTD4 ANOS1 NRG1 EDNRA NALF1 ITGA3 HAS2 APLP1 PRSS12 SRPX PGBD5 CCN2 AKAP7 AP1S3 ELMOD1 CATSPER1 CD101 RIPK4 MCTP1 BMP5 ADGRL3 KRT8 RPS6KA2 LUM HIVEP3 GNGT1 LOXL3 MEX3D RASAL3 COLEC12 TDRKH TSPAN11 PODXL2 BDKRB2 AZGP1 MCOLN3 CDH6 RARB ATP1B1 SPOCD1 LAMA2 GALNT10 FRMD6 PPFIA2 GRIA2 BRINP3 GEM RIPOR3 CST2 SERPINE1 CDH1 NNMT SH3RF2 RYR1 BCL11B IGFBP3 KIAA0408 KHDRBS3 FNDC4 KCND3 DACH1 IL10 SLC6A15 BIRC3 BMAL1 PTPRU UGCG PROSER2 ANKRD37 DTX1 NLGN1 TSC22D2 TENM3 SATB2 ADAMDEC1 CNTNAP4 PLAAT4 CXCL13 TRPC4 IRX6 ADAMTSL3 RASGRF2 PLPPR5 PLEKHG4B RAB11FIP1 GALNT5 TMC8 ANK2 GPR176 HTRA3 TSHZ2 TOX POPDC3 COL4A1 ITGA8 DLGAP1 DOK6 CSPG4 FBLIM1 RNASE2 CRIP2 RAMP1 GSN NRCAM COL25A1 CST6 ATP2B2 F13A1 MEIS3 NEFL WNT2 FEZ1 DOK5 FLNC GLRB CYTH3 MDK BST1 WSCD2 SLC35F1 MSC B3GALT2 PARVG PLSCR4 STAT4 PPP1R3C OMG NCAM1 SH3PXD2B TIMP3 CACNA2D1 ADAM19 COL5A1 HMOX1 GPR153 RAPGEF3 NCAM2 DLX5 SAMD12 PDPN B4GALT5 PPFIBP2 WIPF1 CALHM5 TSPAN18 PDP1 PFKFB3 SAMD11 OLFML2B ACTG2 PATJ ZFPM2 NRP1 TRPM6 MAOA TFAP2C ENC1 FRRS1 TNFAIP2 NEFM CD9 CPA4 ITM2A SFRP4 L1TD1 SLC6A16 ARHGDIB LRRC15 AKR1C3 FAM110B KITLG TRIM67 RASL10B ENOX1 ST8SIA2 HGF PTN RPS6KA6 THBS1 BMP8B HAND2 TAMALIN PODN TRIM17 PDLIM3 TMEM65 CDC42EP3 LOXL2 PYGB LDLRAD4 ARHGAP45 EML6 ADARB1 GLIS1 ADAMTS9 TNFRSF11B REM1 RGS21 SLC2A3 PLA2G4C SIPA1L3 DOCK5 GALNT15 PITX2 STC2 RNF150 DTX4 TMEFF2 CHI3L2 IRF6 BDNF SLC38A4 TRPV4 CSMD1 MAMDC2 BCL11A PDE7B NHS ZNF618 GK FGF1 RGMB SLAMF8 LGI2 C1QTNF6 PTPRN2 ATOH8 CD74 XIRP2 NTN1 FZD5 CHN1 MEX3B KCNMB4 LDLRAD2 SLC9A4 SOX11 SV2B EGLN1 C1R ENTREP1 KANK1 NCALD TUFT1 CLIC6 DRAXIN ZBTB32 BAALC PLCB2 CLTCL1 CNTN2 VCAM1 ICAM5 FAT1 PDLIM1 SULT1A1 MAP1LC3C SOD3 CDH4 ALPK2 LRRN3 KYNU IRS2 EPHA4 TMEM74 AQP7 PERP PLPPR4 DAB1 CHMP4C SLC38A3 NUPR1 C1S PRUNE2 AKAP6 SEMA6D BOC GREM2 NLGN4X DNAJC12 BHLHE22 MGAT3 PVR ANXA3 MLLT11 KREMEN1 PORCN SEMA3D INPP4B SYK OLFML2A PI15 SLC2A1 SELENOP SEMA5A LAMC2 VSIR SLC9A2 GRAMD1B GPR84 PLEKHO1 LCP2 MCHR1 RCN3 TEAD2 TMEM132A HTR1B EOGT GPAM CFP NR4A2 PCDH19 WNT7A LGR5 TMEM178A TCERG1L MSX2 TRIM54 NDRG1 MAP3K7CL EMP1 MMRN2 MYOZ2 RASSF2 SORCS2 CD82 ITGB8 PTGER3 FAM171B CALCRL GPRIN3 GPR85 DYNLT3 SYNGR2 FLVCR2 MTUS2 CDH2 DNAH11 SPTB PPM1E TENM2 TTYH2 OGDHL CYYR1 ITGB4 A4GALT GPR88 BCR ARHGAP30 PTGFRN FOLH1 SORT1 CRIM1 EFR3B ADAMTS16 DRD1 ADAMTS6 NECTIN3 SLC8A2 OSMR CHAD DPPA4 EEPD1 MT1E ADM2 PPP1R14C WFDC1 NOX4 NMU PCED1B PIK3C2B RALGPS2 SNX20 IL6R SIM1 DPYS MTSS1 CEBPB ACSL5 PSTPIP1 RGS9 FHL2 SDR42E1 SNAI2 BMP6 CCN1 TMTC1 C14orf132 TLCD4 CRYAB SH3TC2 COL10A1 PPARD IL6 FAM163A ZNF423 COL12A1 GAL3ST4 CHST15 DOK1 CITED4 FSD1 COL6A3 ASTN2 SYNPO2 SPINT2 PCDH18 EFNA5 PCYT1B GUCY1A1 C3orf80 TMEM178B OTOGL MCOLN2 PAEP HSPA12A FGD4 MET SHC3 RRAD SH3BP5 PLCL1 IL2RG CAPN5 RAB7B HIC1 ARID3B C5AR1 COL22A1 DENND3 GIMAP6 CBX7 DKK2 BMPER HBEGF QPRT EPHA3 HUNK ACKR3 MYRIP ADA TFAP2B PLXNA2 DYNC1I1 EYA1 DES PPM1H LARGE1 DUSP2 EGR3 ATP8B1 OSBPL6 SPN TLR4 KCNC2 COL24A1 LIMS2 ERMN SPRY2 CYP26B1 AFAP1L1 IKZF2 B4GALNT4 MMP9 TANC2 ADIRF FAM227A COL21A1 TSTD1 EXPH5 TSPAN15 HOPX NCAN P2RY1 PLEK2 RHBDL3 CORO2B PMEPA1 EBF1 SDK1 MR1 HS3ST3B1 ASPNAT CBX2 TRIM46 RAB31 PLPP7 SLC16A6 COMP IL1A L3MBTL3 FAM20A DMRTA1 PENK CHST9 GLI3 TMTC2 SIRPA IL33 LXN NEO1 CCDC171 NPAS3 IL17RD PRR16 CSRNP3 CXCL14 FAM78A KCNK2 NAP1L3 BCL2A1 PXYLP1 NFATC1 ABLIM3 DENND2A KCNE4 SALL4 NES ADAMTS14 GPX3 VLDLR CTHRC1 GRK3 GALNT14 FAM167A FGF5 TERT FOXP1 CEMIP2 CPXM1 NKAIN2 KCNB1 SNAP25 GDAP1 SLC9A7 APOL3 FAM178B AGTR1 ADAMTS3 C11orf96 POPDC1 CALN1 PAQR9 RGS4 OLFML3 EPS8L2 LDB2 PDE1C DENND1C PEG10 SLC5A7 RBP7 HOMER1 TBX18 MARCHF4 HCLS1 TNFRSF10C RAB3B NECTIN1 EPAS1 ACAN OSTF1 SKAP1 GPR50 FMNL1 MEX3A SULT1E1 ADRB2 FNDC1 NPM2 CAPS DTNA GAB3 DLK1 PIK3AP1 TMEM169 CACNA2D3 MALL PIRT APCDD1L ARHGEF25 TAGLN NFATC2 RCSD1 KLHL34 FAM124A BEND7 NEXN SYNPO VGLL3 KIF9 KCNA2 MYEF2 MATK HTR2B HSPG2 CHST8 C2CD4A ALCAM RASSF10 LRP2 STAC2 PDZD2 SNX25 GRP PLD5 MYO3B F3 PRKCZ BNC2 PCBP3 STAT5A DNAAF11 APBB1IP FXYD5 MAOB SOCS2 RAPH1 SMAD1 GRIK2 NEFH TRPC7 SGK3 B3GALT5 STRA6 KLHL29 SMAD3 CADM4 EPCAM IDH1 TWIST2 LRATD1 KRT17 PLPP4 SPAG17 ARHGAP20 POU3F2 EVI2A ADAMTS12 PCDH1 CYP27C1 CISH LPAR1 CCDC102B MEIS2 DIXDC1 COL6A2 PCSK9 ANXA2 CDYL2 TMEM71 EPHA7 DUSP10 CREG2 ID1 ADAM23 CACNB4 PPP2R2B TLR2 HES7 SUSD4 DCBLD2 TSPAN9 TBC1D2 COL4A2 APOE MARCKSL1 CNTNAP3B CUBN GLUD2 TGFB2 MCC DNAH7 NR3C2 IGFBP2 ADRB1 S1PR1 LTBP1 GRIA1 NSG1 FAM149A TYRP1 SEMA3F EPS8 CITED2 PDGFRB F11R TFEB SLC22A3 GAS6 NPPC IGFBP7 ADAMTS2 RAB11FIP4 PTGDR NRGN EPM2A NELL2 VWA5A EFNB1 OLFM2 ANKH THY1 DMRT2 GAD1 F2RL1 ADM SMIM43 CEACAM19 COL14A1 JAKMIP2 MYO6 PEX5L MSMP NUDT11 TNFRSF9 ATP1B2 PRRX2 CRISPLD2 IBSP PRSS23 ABCA1 GPR155 GABRB2 HAO2 SNTA1 CYRIA NTNG1 TLL1 STON2 ETV4 SCN1B CYP24A1 DCLK1 FGL2 HSPB7 GPR65 KIAA1958 FSIP1 LMO2 CELSR1 SLC1A1 IPMK EVI2B ALS2CL THSD4 ZFHX4 TIAM2 LRRN4CL HNMT LRRTM2 POSTN CCDC88C PPP1R13L SYT13 ADORA2B CAMK2N1 PLEKHG4 APOL4 KIAA1549 GGT1 CGNL1 TMEM255B SMO AXIN2 ARHGEF3 DISP2 PPL NYAP2 PIK3IP1 AQP1 CRISPLD1 CPED1 MPP7 CLEC2B ROBO1 TMEM176A GADL1 SOCS3 FOXD1 ENPP5 DDAH1 NPTX1 ADGRL2 ADAP1 GPRC5B FANCE RASSF9 LDOC1 STX11 PRB2 MYO5C MAGEA11 HHIP ECRG4 GABRA2 EPHX2 PKIB SLIT1 CTSV DSG2 NAV2 HCK POU2F3 NANOS1 RAB27B SEL1L3 FAM174B IRX3 ADRA2A ASXL3 CD34 ZCCHC2 EML1 GUCY1A2 CDH11 PDE5A VCAN MMP13 B4GALNT1 ITGB3 INSYN2B CCDC69 FMN2 PDGFB CLDN4 PSD4 GALNT3 CCN4 PTGES TMEM176B ANKRD1 ADGRV1 KLHL6 SPECC1 PDE3A AMPH SALL1 SSTR2 PODXL CCDC3 NRXN2 INF2 SLC48A1 SHROOM3 CCDC110 EMID1 LSR MKX BDKRB1 CCDC9B PTK7 UTP15 IDH2 SPATA31E1 CHI3L1 ENPP4 CREBRF NETO2 TENT5B SYT14 PHLDB2 SORCS1 SHOX2 OXTR HAS1 PPFIA3 SULF2 DNAJC6 SULF1 GPM6A RERG ADAMTSL4 SLC10A4 FPR1 IGFBP1 P2RX4 KBTBD8 HEPH WNT2B MYB KRT16 RGS17 L1CAM SPHK1 RAPGEF4 ATL1 VANGL2 TMTC4 CD248 RORA SLIT2 EPYC PCDH7 MATN1 CPT1C LAYN LAMB4 LIX1 CNTNAP3 FABP3 LHX9 RIMS2 S1PR3 SLC22A23 FADS3 ARHGEF28 RPRM NTRK2 PREX2 CDKN2B VWC2 SPOCK1 FLT1 HAPLN3 PRKCH TNFSF18 ACSS3 ACSS1 DENND2D PTGS1 SOX6 HPDL CH25H GAREM1 SYBU CSRP2 MGLL HRK GPR12 P3H2 PCSK1 NTRK3 BMP3 IGSF3 MYEOV CLEC3B JAM3 COL5A3 LCP1 NR2F1 ROBO2 KRT18 PLEK ECM2 NAALADL2 IL18 GAP43 PLAC8 FAM184A GALNTL6 TBX15 CRABP1 PRELP NKX2-2 FBLN5 NIBAN1 FGF12 ANGPTL1 SERTAD2 ITGB2 HAS3 CLDN10 FHDC1 C2orf80 BRSK1 TMEM100 AMIGO2 NDRG4 SUSD5 ENPP1 CTXN1 TOX2 NPR3 TMEM26 VASH2 COL3A1 ASPHD2 PPP1R13B PHACTR2 COL9A2 PRDM16 SLC26A7 WWP2 PALLD RBP1 GPSM2 NPTX2 SQOR SUCNR1 A2M TSHZ3 PEAR1 TRAF1 SLC2A5 KRT79 PLCG2 BATF3 BIN2 GPAT3 IRX5
Column: 42003_2023_4737_MOESM10_ESM.xlsx-Supplementary_Data_7-Unnamed_7
Caption: this time point, and the nonintegrating episomal viral vectors were cleared from the reprogrammed cells**7**  Supplementary Data 7

Genes (596): CSGALNACT1 IRF7 YBX2 LDLRAD3 HDAC7 ADAM33 KICS2 NUCLEOLIN NFIC DOK4 FEZF2 ASIC4 RPL6 IPO8 SCAF11 PLPP7 GRAMD2A GATD3 GALR3 LZTS3 ITPR1 BACH2 PCDHGB5 YDJC KCNMB2 ARPC1A ADORA2B CACNA2D2 FBXO46 PLXNA2 FARP1 ZBTB11 FAM217B DOC2A COL18A1 TMEM240 RECQL4 IFT54 HERC5 ABLIM2 ERLIN2 TFG MN1 RBM47 RPL18A SCUBE1 DOK7 BAHCC1 MED13L ANLN LAMA5 PALMD FEM1A TFCP2 TNFRSF11A SALL4 MCM3 DHODH PDE2A DOCK6 PRKAR1B RPL26 WIPF3 GIGYF1 SEC31B KHSRP TAAR6 AIF1L SLC8A2 CCDC120 DIP2B HOXD1 TANC2 CHTOP EPHB6 IRS2 EPAS1 COL24A1 DGKK PPP1R13L NMRK2 THBS1 USP4 CTBP1 BRD1 GRIK2 PITPNM2 CYRIB MEIOB CD7 LVRN PATZ1 HRAS SLC16A10 FLT3LG NRN1L ATXN7 CARS2 ZNF487 GLT8D1 TIMM13 SEMA3G ANKUB1 MAP2 LAMC2 ETV4 SRPX2 JMJD8 NADK S100PBP FAAP20 EOGT ATXN7L3 HDLBP FHL2 MAJIN C19orf25 TBC1D14 TIMM17B CCDC40 GREB1 ZNF205 CASKIN2 SLC22A23 MELTF EVC ABCA13 FRMD4B SHE ADAM15 EPS8L2 GSTO2 ITPRIPL2 FAM227A CCDC88C RPUSD1 FBH1 IQANK1 LAMA3 GANAB VMP1 OTUD7A ENTREP2 PCDHA1 GPRC5B ADCY4 WDR82 GNAS TYRO3 GINS2 CTXN1 ENC1 RAB3A NSUN2 KIF3C TFPI2 M1AP INA F3 EVI5L PRDM15 SEMA3B SACK1D ARPC5L ARHGEF2 UBR5 CDK2 NUDT16L1 COL5A1 POU5F1 TBX20 PRKCA ADGRD1 MMP1 ALOX12 RDH8 LINGO1 ZNF296 CXXC5 ADGRG1 SNX18 ICE2 SOWAHC SLC7A5 SLC5A4 CARMIL2 SLC39A14 MTCL1 SLC2A4RG KIAA0319L ZNF79 NRXN2 DCHS1 MAS1 KCNJ11 LHX4 TM2D3 RPS14 RYBP MMP28 BOK ARMC8 LONRF2 KEAP1 NTSR2 B4GALT5 RIN2 CCDC181 RPS6KA1 RAB11FIP3 HPDL ADD3 CHTF18 SFRP5 ARHGEF7 MAPK8IP3 SLC35B2 ALDH18A1 WNK4 C1D RGS11 RALBP1 PKNOX2 LMO1 NDUFB3 TGIF1 SMPD3 PPP2R3A COX7A1 TNS3 GALNS PLEKHG4B PCID2 ADGRE5 PIGQ MST1R NCAM1 BFSP2 BAG5 PDLIM4 NPEPL1 ADSS1 LMTK2 ZNF503 ANKRD13D KLF13 C2CD4A SIRT2 SNX8 TAOK3 ZNF703 ERMP1 ARIH2 RPL3 RASGRF1 OTUD6B DMKN RIN1 ZFHX4 DENND3 P2RY6 SEMA7A GNB5 KDM6B OAZ1 TTYH3 URB1 HDAC4 ABTB1 C1orf198 SLC9D1 MON2 PAQR4 DPF1 ELN GBGT1 IGSF3 CHRNA3 MCF2L PARVB MBP PHF8 PFKP SLC20A2 INO80 ZNF292 ZNF74 ARHGAP30 DAZAP1 MEIS1 NCOR2 USP8 EIF4B KIAA2012 C8orf74 CD151 HMG20B VXN KCNH4 FCSK HMOX2 THAP3 PLEKHG5 MEAK7 GPX4 ISG20L2 PLCD3 KCNT1 OSBPL10 GPR17 LZTFL1 SUFU SH3BP2 ZNF648 AMH TUFM GIGYF2 CDC26 RNF114 GPSM1 CABLES2 DNAI1 PIWIL4 PGS1 ENTREP3 COL12A1 LIX1L CSNK1D MYO1C CYB561D2 PIK3R5 SPATA7 ZC3H4 MX1 TPM4 SPIRE1 RBBP8NL SOCS3 ATAD3C PTGES2 SMAD7 PNPLA6 GDF6 MYRF THRB SLIT1 SETDB1 PKP1 MTHFR ST13 KCNE4 MRPL20 MYCL PITX1 PRKCE CLDN14 EEF2 CIROZ OGFOD1 S100A1 HNRNPLL XRCC3 STPG1 PLPP2 TMCO6 ADAT3 DPYSL2 FN3K SSR1 AKT1 KCTD10 RPS24 GFPT2 FBXO2 SLC26A5 IL13 ANKS6 INTS10 ANO8 CATSPERQ GIPC1 RIBC2 CREB3L1 NKD1 CNGB1 HASPIN MEIOC PLCH2 SGPP2 OLFML2A ISL2 SMAD2 CIBAR2 PCSK4 CDX1 ATF7IP2 ATP13A1 WWTR1 PGGHG ZBTB7C LDAH RPS21 QTMAN RSF1 ZBTB38 PSMG3 PGPEP1 SORBS3 NOL4L RGS3 MRPS2 HSPA12B ARHGEF10L ARHGEF4 TRAPPC4 ACAP3 STARD10 NDRG4 CASP7 CFAP46 C11orf58 RER1 SBNO2 STEAP3 TAF12 FBXO24 TBC1D16 OGG1 WSCD1 RNASEH2C HMBS UAP1L1 FAM53B RECQL5 BMP2K UBN1 TSPYL1 GCH1 ABLIM1 SLC25A25 EIF2AK4 IGF2BP2 TSSK3 CRYBG1 MAST4 PSMA4 PRTFDC1 MYO9B UQCC5 ENG WNT5A TNS1 PPP2R5B HOXA5 DUSP4 KATNIP COL6A6 GPC1 TYK2 PPP1R12B ATAD3B PPP2R2A GATD1 PLEKHH3 SEMA4A ACTR6 PPFIA3 ZNF785 TP53I11 SLC52A2 ZNF696 ROBO4 VMAC DCT RAB34 FKBP10 SH3TC1 CELSR2 CLMB P3H4 SLX4IP MMP23B SYT8 PIERCE1 TNXB RANBP3L MRC2 PDIA6 POLR2F SNRNP25 SLC9A7 IL20RA MED24 GAA STMN1 NFATC2IP ZNF707 RFLNA TLCD2 MAEA SHANK1 MPST GRB2 LONP1 SCRN1 RUVBL2 CNN2 C1RL SLC39A9 LRRC75B GJA3 YIF1B NPFFR1 ZNHIT2 KRT16 GALNT3 RHBDF1 ARFRP1 ZFYVE28 MOB4 SMAD9 PELO STK11 CRIP2 GNL3L PAQR3 IRF2 KASH5 RNASE1 SMIM5 ST18 REXO1 ERICH1 TSPAN8 DNAH10 FOXD4L1 NACC2 ARVCF KCNA7 IFI27 LARGE2 SYNE1 ZFTRAF1 PBX1 COQ7 CLK3 IRAK3 PRR14L GRXCR2 RNF214 NUP50 AKT2 DLX3 DLGAP4 FLRT2 MCFD2 IRF2BPL EZH2 ANKRD40 VPS37C BTN3A1 PTPN14 ZFTA NDUFA2 CTR9 ELAVL1 PNKP FCHO1 DDX56 PLXND1 CHAF1A GRK6 LTBR CTDP1 CTTN ACTN1 FAM107B KCNAB2 BTBD7 ALDH3B1 TSPAN17 NT5DC2 ATP7A HAND2 TSN RPL13A EPHB2 SLC49A3 KLHL6 RFTN2 ALDH4A1 WNK2 MYOM1 MAP1S ABCA1 MNMIP1
Column: 42003_2023_4737_MOESM13_ESM.csv--Unnamed_17
Caption: OCT4 (Fig. 6a, b). Specifically, when reprogramming in the absence of OCT4, we identified **10**  Supplementary Data 10

Genes (12): SYNDIG1 SLC8A2 DNMT3B JAKMIP2 ZFHX4 SALL4 TET2 SFRP4 NCAM1 DNMT1 NNMT TET1
Column: 42003_2023_4737_MOESM11_ESM.xlsx-Sheet1-Supplementary_Data_8_log2_normalized_RNA-seq_read_counts_for_selected_genes_the_numerical_source_data_for_Figure_5e_6f_and_7d
Caption: indicating a consistency between transcriptome and chromatin accessibility data (Fig. 5e and Supplementary Data **8**)  Supplementary Data 8

Genes (8): SOX9 COL10A1 ACAN LPL SP7 COL1A1 RUNX2 FABP4
Column: 42003_2023_4737_MOESM8_ESM.xlsx-Sheet1-Unnamed_1
Caption: SP7 and alkaline phosphatase (ALP), were significantly decreased in the 4FnoO-reprogrammed iMSCs compared with **5**  Supplementary Data 5

Genes (9): VEGFA VCAM1 CCL2 HGF IL10 IL6 CXCL14 TGFB1 CXCL12
Column: 42003_2023_4737_MOESM9_ESM.xlsx-Sheet1-Supplementary_Data_6_log2_normalized_RNA-seq_read_counts_for_selected_genes_the_numerical_source_data_for_supplementary_Figure_4b
Caption: the normalized gene counts from the RNA-seq data (Supplementary Fig. 4b and Supplementary Data **6**)  Supplementary Data 6

Paper: PMC10090171
